Paper: PMC10031199
Source: Rummagene, which extracts columns of genes from supplementary tables. Genes are given as human symbols even where the study used another organism, and not in the table's order.

Column: 11042_2023_Article_15146.pdf-7-Unnamed_0; 11042_2023_Article_15146.pdf-8-Unnamed_0; 11042_2023_Article_15146.pdf-9-Table_8; 11042_2023_Article_15146.pdf-10-Unnamed_0; 11042_2023_Article_15146.pdf-19-Unnamed_0; and 1 more
Genes (8): ATP5PF F10 F2 F3 F5 F7 F8 F9

Column: 11042_2023_Article_15146.pdf-17-C1; 11042_2023_Article_15146.pdf-18-Unnamed_0
Genes (8): C12orf57 C2 C3 C4A C5 C6 C7 C9
